Paper: PMC9578191
Gene lists read by software from the paper's tables and supplementary files (Rummagene). Names were converted to human gene symbols, whatever the organism studied; row order is not kept.

Column: 13071_2022_5529_MOESM2_ESM.xlsx-period_curve_1_-_heads-Unnamed_1; 13071_2022_5529_MOESM2_ESM.xlsx-cry2_curve_1_-_heads-Unnamed_1
Caption: the Additional file 1: Table S1. Raw data sheets are provided as Additional files **2**  Additional file 2: Table S2. Sheets of raw gene expression data for the three genes in heads of males with antennae, in all conditions. Data of three experimental replicates are included
Genes (21): F11, CLIC1, F7, RLN2, F3, F8, F5, MSH5, C6orf47, HMX1, PRB3, ATP5PF, F10, WHR1, F12, H1-0, HSPB8, F9, F2, BAG6, GPANK1

Column: 13071_2022_5529_MOESM2_ESM.xlsx-cycle_curve_3_-_heads-Unnamed_1; 13071_2022_5529_MOESM2_ESM.xlsx-cry2_curve_3_-_heads-Unnamed_1
Genes (22): F11, GPANK1, ATP5PF, F8, F3, F9, WHR1, C6orf47, PRB3, HSPB8, F2, F12, ELSPBP1, CLIC1, BAG6, F10, F7, RLN2, MSH5, H1-0, HMX1, F5

Column: 13071_2022_5529_MOESM2_ESM.xlsx-cry2_curve_2_-_heads-Unnamed_1
Genes (22): H1-0, F3, ATP5PF, F5, F8, MSH5, F10, HSPB8, C6orf47, F9, WHR1, ARHGEF15, F7, F12, BAG6, F2, GPANK1, F11, PRB3, HMX1, RLN2, CLIC1
